Paper: PMC10776601 (part 20 of 47)
Source: Rummagene, which extracts columns of genes from supplementary tables. Genes are given as human symbols even where the study used another organism, and not in the table's order.

Column: 41598_2024_51427_MOESM2_ESM.xlsx-8_ShScr_TMZ_Jensen_Enrichr-Unnamed_252
Caption: DMSO and shMfn1 TMZ cells, respectively, detected in three replicates per condition (Supplementary Dataset **S1**)  Supplementary Dataset S1
Genes (19): ACO1, AIMP1, AP1G1, ATP6V1G1, BST2, CALM3, CANT1, DHX9, DNAJC9, EMILIN1, EPHX1, HMGB2, HSP90AB1, MAGOH, PAICS, RAD23A, RUVBL2, SEC31A, TUBB3

Column: 41598_2024_51427_MOESM2_ESM.xlsx-8_ShScr_TMZ_Jensen_Enrichr-Unnamed_253
Caption: DMSO and shMfn1 TMZ cells, respectively, detected in three replicates per condition (Supplementary Dataset **S1**)  Supplementary Dataset S1
Genes (19): ACO2, ACTN1, AIMP1, AIMP2, BST2, CFL2, DAG1, ERC1, GRB2, GSPT1, HMGB1, LCP1, M6PR, RANGAP1, RNPEP, ROCK2, RUVBL2, SNX6, WDR1

Column: 41598_2024_51427_MOESM2_ESM.xlsx-8_ShScr_TMZ_Jensen_Enrichr-Unnamed_254
Caption: DMSO and shMfn1 TMZ cells, respectively, detected in three replicates per condition (Supplementary Dataset **S1**)  Supplementary Dataset S1
Genes (19): AIMP2, BST2, CALR, CFL2, COPS8, CTSA, DNM1L, FBXO2, MCM6, MCM7, ME1, PTPN23, RAB1B, REXO2, RPL27A, RUVBL1, SNX3, TBCD, UBAP2L

Column: 41598_2024_51427_MOESM2_ESM.xlsx-8_ShScr_TMZ_Jensen_Enrichr-Unnamed_255
Caption: DMSO and shMfn1 TMZ cells, respectively, detected in three replicates per condition (Supplementary Dataset **S1**)  Supplementary Dataset S1
Genes (19): BROX, CALU, CFL1, ECM1, ERC1, ETFA, GAPDH, MSN, NEO1, NIT2, PAICS, RAD23B, RPL27A, RUVBL1, SNRPD3, SNX1, SRSF1, TF, YBX1

Column: 41598_2024_51427_MOESM2_ESM.xlsx-8_ShScr_TMZ_Jensen_Enrichr-Unnamed_256
Caption: DMSO and shMfn1 TMZ cells, respectively, detected in three replicates per condition (Supplementary Dataset **S1**)  Supplementary Dataset S1
Genes (18): ACTR3, AIMP1, ATP6V1E1, CALU, CFL1, ELAVL1, ETFB, GRB2, HSPA2, LAMP2, MET, NES, PGLS, PTPRS, SNX2, SPTB, SRI, TALDO1

Column: 41598_2024_51427_MOESM2_ESM.xlsx-8_ShScr_TMZ_Jensen_Enrichr-Unnamed_257
Caption: DMSO and shMfn1 TMZ cells, respectively, detected in three replicates per condition (Supplementary Dataset **S1**)  Supplementary Dataset S1
Genes (19): ACTR2, B2M, BST2, CALM3, CTSZ, DNM1L, ECM1, EEF2, EIF4G1, GRB2, LAMP2, LMNB1, MCM2, MIF, PCBP1, PDHB, SCPEP1, TNFRSF1A, TOM1

Column: 41598_2024_51427_MOESM2_ESM.xlsx-8_ShScr_TMZ_Jensen_Enrichr-Unnamed_258
Caption: DMSO and shMfn1 TMZ cells, respectively, detected in three replicates per condition (Supplementary Dataset **S1**)  Supplementary Dataset S1
Genes (19): ACTN4, AKR1B1, ALDH9A1, CAPZB, DNAJC3, ECM1, EIF2A, GRB2, HSP90AA1, IGF2R, ITGB1, KPNA4, PCBP2, PPM1F, PTPRS, RPS4X, TF, TNPO1, TOM1

Column: 41598_2024_51427_MOESM2_ESM.xlsx-8_ShScr_TMZ_Jensen_Enrichr-Unnamed_259
Caption: DMSO and shMfn1 TMZ cells, respectively, detected in three replicates per condition (Supplementary Dataset **S1**)  Supplementary Dataset S1
Genes (19): CALR, CALU, GFAP, HIBADH, IDE, ITGA4, KPNA3, KPNA4, LACTB2, MCM7, NEO1, NPEPL1, PRPS1, PTPRS, RBM3, SKP1, SNX9, SPR, SRM

Column: 41598_2024_51427_MOESM2_ESM.xlsx-8_ShScr_TMZ_Jensen_Enrichr-Unnamed_260
Caption: DMSO and shMfn1 TMZ cells, respectively, detected in three replicates per condition (Supplementary Dataset **S1**)  Supplementary Dataset S1
Genes (19): AKR1B1, ATP6V1G1, CALM3, DNAJC7, ECM1, ETFA, GNAO1, GYG1, HIBADH, KPNA3, LAP3, MTPN, PEPD, PRKG1, PTBP1, SCRN1, SELENBP1, SNX5, VBP1

Column: 41598_2024_51427_MOESM2_ESM.xlsx-8_ShScr_TMZ_Jensen_Enrichr-Unnamed_261
Caption: DMSO and shMfn1 TMZ cells, respectively, detected in three replicates per condition (Supplementary Dataset **S1**)  Supplementary Dataset S1
Genes (19): ACTR1A, AKR1B1, AP1G1, AP2M1, ATP6V1C1, CASP8, CXCL10, ETFB, EZR, FBXO2, GANAB, GRB2, GYG1, IDE, MCM3, NRP2, RAB1A, TNPO3, VPS37C

Column: 41598_2024_51427_MOESM2_ESM.xlsx-8_ShScr_TMZ_Jensen_Enrichr-Unnamed_262
Caption: DMSO and shMfn1 TMZ cells, respectively, detected in three replicates per condition (Supplementary Dataset **S1**)  Supplementary Dataset S1
Genes (19): ACTR1B, ADAMTS1, AP2A2, AP2M1, ARPC2, CALR, CANT1, IDE, IDH3A, KRT8, MCM4, PTPN23, PTPRS, PUF60, RAB2A, RPL13A, SEC31A, SPR, TBC1D9B

Column: 41598_2024_51427_MOESM2_ESM.xlsx-8_ShScr_TMZ_Jensen_Enrichr-Unnamed_263
Caption: DMSO and shMfn1 TMZ cells, respectively, detected in three replicates per condition (Supplementary Dataset **S1**)  Supplementary Dataset S1
Genes (19): AP1B1, AP2A2, CAPRIN1, CTSZ, DHX9, ECM1, HSP90AA1, MAP2K1, MCM5, NUDCD2, PPP3CA, RAB2A, RAD23A, RBBP4, RNPEP, ROCK2, RPL7A, SNX6, SUMO2

Column: 41598_2024_51427_MOESM2_ESM.xlsx-8_ShScr_TMZ_Jensen_Enrichr-Unnamed_264
Caption: DMSO and shMfn1 TMZ cells, respectively, detected in three replicates per condition (Supplementary Dataset **S1**)  Supplementary Dataset S1
Genes (19): ACTN4, AKR1B1, CTSA, DNAJC9, GNB1, HYAL1, MAP2K1, ME1, NEO1, PPP3CA, PTBP1, PTPRS, RAB1B, RPS9, SYNCRIP, TXN, U2AF2, VBP1, VPS37B

Column: 41598_2024_51427_MOESM2_ESM.xlsx-8_ShScr_TMZ_Jensen_Enrichr-Unnamed_265
Caption: DMSO and shMfn1 TMZ cells, respectively, detected in three replicates per condition (Supplementary Dataset **S1**)  Supplementary Dataset S1
Genes (19): AAK1, CDC37, CTSZ, EFHD2, HSP90AA1, IDE, LCP1, NUDCD2, PCBP1, RANGAP1, RBBP7, RCC2, RPS7, RPS9, SCPEP1, SDF4, SRI, SYNCRIP, VPS37C

Column: 41598_2024_51427_MOESM2_ESM.xlsx-8_ShScr_TMZ_Jensen_Enrichr-Unnamed_266
Caption: DMSO and shMfn1 TMZ cells, respectively, detected in three replicates per condition (Supplementary Dataset **S1**)  Supplementary Dataset S1
Genes (19): ACADL, AKR1B1, CAD, CAPZB, GNAS, ITGAV, MARCKSL1, MCM6, NUDCD2, PAICS, PCBP2, PEPD, PHGDH, RAD23B, RPL13A, RPS7, SRM, TPM4, VDAC2

Column: 41598_2024_51427_MOESM2_ESM.xlsx-8_ShScr_TMZ_Jensen_Enrichr-Unnamed_267
Caption: DMSO and shMfn1 TMZ cells, respectively, detected in three replicates per condition (Supplementary Dataset **S1**)  Supplementary Dataset S1
Genes (19): ACADL, ACTR1A, AIMP1, AP2A1, CYCS, DUT, ERC1, GANAB, GAPDH, IST1, QSOX1, RAD23A, RPS3A, SDF4, SNX5, SPR, SPTB, SUCLG2, TPM4

Column: 41598_2024_51427_MOESM2_ESM.xlsx-8_ShScr_TMZ_Jensen_Enrichr-Unnamed_268
Caption: DMSO and shMfn1 TMZ cells, respectively, detected in three replicates per condition (Supplementary Dataset **S1**)  Supplementary Dataset S1
Genes (19): ACTR1B, AP1G1, ATP6V1C1, BST2, CPE, IST1, PEPD, PGLS, PHGDH, PPP2R5D, RAC1, RANGAP1, RBBP4, SDF4, SMPDL3A, TNFRSF1A, TPM3, TXNRD1, VDAC1

Column: 41598_2024_51427_MOESM2_ESM.xlsx-8_ShScr_TMZ_Jensen_Enrichr-Unnamed_269
Caption: DMSO and shMfn1 TMZ cells, respectively, detected in three replicates per condition (Supplementary Dataset **S1**)  Supplementary Dataset S1
Genes (19): ADRM1, AIMP2, AP2A2, ATP6V0D1, COPE, CTSA, DNAJC3, DNM1L, EIF4E, MCM2, NANS, NUDCD2, PHGDH, QSOX1, RAD23B, REXO2, RNPEP, RPS8, TPM3

Column: 41598_2024_51427_MOESM2_ESM.xlsx-8_ShScr_TMZ_Jensen_Enrichr-Unnamed_270
Caption: DMSO and shMfn1 TMZ cells, respectively, detected in three replicates per condition (Supplementary Dataset **S1**)  Supplementary Dataset S1
Genes (19): ACTR1A, DHX9, HYAL1, IMMT, MCM3, ME1, MTPN, PICALM, QSOX1, RAC1, RAD23B, RCC2, RPL27A, RPS5, RPS8, SPTAN1, TNPO1, WASF2, YWHAZ

Column: 41598_2024_51427_MOESM2_ESM.xlsx-8_ShScr_TMZ_Jensen_Enrichr-Unnamed_271
Caption: DMSO and shMfn1 TMZ cells, respectively, detected in three replicates per condition (Supplementary Dataset **S1**)  Supplementary Dataset S1
Genes (19): ACTR1B, CALU, CTSD, DERA, EIF4B, GSPT1, ITGB1, MCM4, NANS, NEO1, PGM2, PTPN11, RAB1A, RAC1, RPS5, SDF4, SFPQ, SPTB, STX7

Column: 41598_2024_51427_MOESM2_ESM.xlsx-8_ShScr_TMZ_Jensen_Enrichr-Unnamed_272
Caption: DMSO and shMfn1 TMZ cells, respectively, detected in three replicates per condition (Supplementary Dataset **S1**)  Supplementary Dataset S1
Genes (18): ACP1, CTSC, DNAJC7, ERC1, GRB2, HNRNPAB, HSP90AB1, ITGA6, MARCKSL1, MYL12A, NANS, NUDCD2, PHGDH, RPS26, SEC23A, SPTAN1, STX7, TNFRSF1A

Column: 41598_2024_51427_MOESM2_ESM.xlsx-8_ShScr_TMZ_Jensen_Enrichr-Unnamed_273
Caption: DMSO and shMfn1 TMZ cells, respectively, detected in three replicates per condition (Supplementary Dataset **S1**)  Supplementary Dataset S1
Genes (17): ATOX1, CANT1, CTSB, DNAJC3, ECM1, FUBP1, HYAL1, MCM3, MCM5, PCDHGB2, PGLS, PRKG1, QSOX1, RPSA, SNX1, SPTAN1, TXNL1

Column: 41598_2024_51427_MOESM2_ESM.xlsx-8_ShScr_TMZ_Jensen_Enrichr-Unnamed_274
Caption: DMSO and shMfn1 TMZ cells, respectively, detected in three replicates per condition (Supplementary Dataset **S1**)  Supplementary Dataset S1
Genes (18): ADRM1, ASS1, CAP1, CTSB, DNM1L, HK1, IDH3A, LCP1, MCM4, NPEPL1, PGD, PTPRS, RAC1, ROCK2, RPSA, SDF4, SNX2, SPATS2L

Column: 41598_2024_51427_MOESM2_ESM.xlsx-8_ShScr_TMZ_Jensen_Enrichr-Unnamed_275
Caption: DMSO and shMfn1 TMZ cells, respectively, detected in three replicates per condition (Supplementary Dataset **S1**)  Supplementary Dataset S1
Genes (18): CAP1, CCT3, DNAJC7, EIF5A, GRB2, HIBADH, MAP4, MCM5, MCM6, NANS, PFKL, PGD, PHGDH, PTPN11, RAB1B, SGCE, TNPO1, TUBA4A

Column: 41598_2024_51427_MOESM2_ESM.xlsx-8_ShScr_TMZ_Jensen_Enrichr-Unnamed_276
Caption: DMSO and shMfn1 TMZ cells, respectively, detected in three replicates per condition (Supplementary Dataset **S1**)  Supplementary Dataset S1
Genes (18): ACLY, ACTR2, CCT2, CCT3, CTSZ, MARCKS, MCM3, NEO1, PFDN2, QSOX1, RPS23, SGCD, SLC25A5, SNX5, SPTAN1, SRSF1, TPD52L2, TUBA4A

Column: 41598_2024_51427_MOESM2_ESM.xlsx-8_ShScr_TMZ_Jensen_Enrichr-Unnamed_277
Caption: DMSO and shMfn1 TMZ cells, respectively, detected in three replicates per condition (Supplementary Dataset **S1**)  Supplementary Dataset S1
Genes (19): ACLY, AKR1B1, ASS1, ATP6V1C1, CASP8, CCT2, CTSD, DBNL, ECM1, EIF5B, GAPDH, MCM4, MCM6, MINPP1, MYO1C, PGM1, RAC1, SEC13, SRI

Column: 41598_2024_51427_MOESM2_ESM.xlsx-8_ShScr_TMZ_Jensen_Enrichr-Unnamed_278
Caption: DMSO and shMfn1 TMZ cells, respectively, detected in three replicates per condition (Supplementary Dataset **S1**)  Supplementary Dataset S1
Genes (17): AKR1A1, AP2A1, CTSC, DAZAP1, DBNL, DNAJA1, GM2A, HSP90AA1, MCM2, MCM5, MINPP1, NANS, NUCLEOLIN, PDHB, PRKG1, SPTBN1, VAPA

Column: 41598_2024_51427_MOESM2_ESM.xlsx-8_ShScr_TMZ_Jensen_Enrichr-Unnamed_279
Caption: DMSO and shMfn1 TMZ cells, respectively, detected in three replicates per condition (Supplementary Dataset **S1**)  Supplementary Dataset S1
Genes (19): ADSL, AKR1A1, AP1G1, CACYBP, CAMK2D, CTSB, DNAJC9, EIF3L, EIF3M, GAA, HIBADH, IDE, NUCLEOLIN, PPM1F, PRPS2, SEC31A, SPTAN1, SRSF2, TNPO3

Column: 41598_2024_51427_MOESM2_ESM.xlsx-8_ShScr_TMZ_Jensen_Enrichr-Unnamed_280
Caption: DMSO and shMfn1 TMZ cells, respectively, detected in three replicates per condition (Supplementary Dataset **S1**)  Supplementary Dataset S1
Genes (19): AKR1A1, AP2A2, APRT, CACYBP, CAP1, CTSD, EFHD2, EIF3I, ERP29, GBE1, IDH3A, MARCKS, MCM6, MTPN, PDCD6IP, PDXK, SNX6, SRM, SRSF2

Column: 41598_2024_51427_MOESM2_ESM.xlsx-8_ShScr_TMZ_Jensen_Enrichr-Unnamed_281
Caption: DMSO and shMfn1 TMZ cells, respectively, detected in three replicates per condition (Supplementary Dataset **S1**)  Supplementary Dataset S1
Genes (19): ADAM9, AKR1B1, APRT, CACYBP, CCT3, CDC42, CTSC, ENAH, ERP29, FIS1, GAPDH, GLOD4, HSP90AA1, ITGAV, NECAP1, PPP3CA, SEC23A, SRSF1, VBP1

Column: 41598_2024_51427_MOESM2_ESM.xlsx-8_ShScr_TMZ_Jensen_Enrichr-Unnamed_282
Caption: DMSO and shMfn1 TMZ cells, respectively, detected in three replicates per condition (Supplementary Dataset **S1**)  Supplementary Dataset S1
Genes (19): ADAM9, AHSA1, APRT, CANX, CCT2, CTSB, DNAJA2, ENAH, ERC1, IDE, PSAT1, ROCK2, SELENBP1, SMPDL3A, SNRPE, SRI, STAM, SYNCRIP, VBP1

Column: 41598_2024_51427_MOESM2_ESM.xlsx-8_ShScr_TMZ_Jensen_Enrichr-Unnamed_283
Caption: DMSO and shMfn1 TMZ cells, respectively, detected in three replicates per condition (Supplementary Dataset **S1**)  Supplementary Dataset S1
Genes (19): CANX, CAP1, DNM1L, EIF3I, FKBP4, GANAB, GNG12, MCM2, NUDCD2, P4HB, PDHB, PRPF19, RAP2B, RPL13A, SEC13, SNRPE, SRSF1, UFC1, VPS37C

Column: 41598_2024_51427_MOESM2_ESM.xlsx-8_ShScr_TMZ_Jensen_Enrichr-Unnamed_284
Caption: DMSO and shMfn1 TMZ cells, respectively, detected in three replicates per condition (Supplementary Dataset **S1**)  Supplementary Dataset S1
Genes (19): ACADL, AIMP1, AP2A2, CCT3, CTTN, DBNL, FKBP4, IMPDH2, KXD1, MTPN, NEO1, PDHB, PUF60, RAD23A, RPL13A, SEC24C, SQSTM1, STRN3, UFC1

Column: 41598_2024_51427_MOESM2_ESM.xlsx-8_ShScr_TMZ_Jensen_Enrichr-Unnamed_285
Caption: DMSO and shMfn1 TMZ cells, respectively, detected in three replicates per condition (Supplementary Dataset **S1**)  Supplementary Dataset S1
Genes (19): ACP1, CANX, CCT2, CCT6A, DNPEP, GAA, GLOD4, KPNB1, KXD1, PABPC1, PFKM, PPM1F, PPP3CA, RAB1A, RAD23A, RANGAP1, RBBP4, SDF4, SQSTM1

Column: 41598_2024_51427_MOESM2_ESM.xlsx-8_ShScr_TMZ_Jensen_Enrichr-Unnamed_286
Caption: DMSO and shMfn1 TMZ cells, respectively, detected in three replicates per condition (Supplementary Dataset **S1**)  Supplementary Dataset S1
Genes (19): AKR1A1, ARL8B, CAND1, CDC42, DNAJA2, EIF3A, EIF5A, KPNB1, MFGE8, PABPC1, PHGDH, RANGAP1, REXO2, SEC13, SEC23A, SYNCRIP, TF, U2AF2, UFC1

Column: 41598_2024_51427_MOESM2_ESM.xlsx-8_ShScr_TMZ_Jensen_Enrichr-Unnamed_287
Caption: DMSO and shMfn1 TMZ cells, respectively, detected in three replicates per condition (Supplementary Dataset **S1**)  Supplementary Dataset S1
Genes (19): ARL8B, CACYBP, CANT1, CD44, DBNL, EIF3B, EIF3G, GANAB, H4C1, HSP90AA1, MFGE8, PABPC1, PUF60, QSOX1, RAB5C, RAD23B, RBBP7, REXO2, UCHL1

Column: 41598_2024_51427_MOESM2_ESM.xlsx-8_ShScr_TMZ_Jensen_Enrichr-Unnamed_288
Caption: DMSO and shMfn1 TMZ cells, respectively, detected in three replicates per condition (Supplementary Dataset **S1**)  Supplementary Dataset S1
Genes (19): APP, APRT, ARL3, CD44, DBN1, EIF3H, GAA, MARCKSL1, MFGE8, PDCD6IP, PUF60, RAB5C, RAC1, RAD23B, RBBP4, ROCK2, SPATS2L, SPTB, XPO1

Column: 41598_2024_51427_MOESM2_ESM.xlsx-8_ShScr_TMZ_Jensen_Enrichr-Unnamed_289
Caption: DMSO and shMfn1 TMZ cells, respectively, detected in three replicates per condition (Supplementary Dataset **S1**)  Supplementary Dataset S1
Genes (19): AHCYL2, AKR1A1, ARL3, CRELD2, DBN1, DUT, DYNC1I2, EIF3E, GLO1, GRB2, ITGA4, NANS, PHGDH, RAB1B, RAP2B, RBBP4, SPTB, TNFRSF1A, U2AF2

Column: 41598_2024_51427_MOESM2_ESM.xlsx-8_ShScr_TMZ_Jensen_Enrichr-Unnamed_290
Caption: DMSO and shMfn1 TMZ cells, respectively, detected in three replicates per condition (Supplementary Dataset **S1**)  Supplementary Dataset S1
Genes (19): AK2, ATP6AP1, ATXN10, CACYBP, CALR, CMAS, CTTN, DNAJC3, DYNC1I2, EEF1E1, GLO1, NAA25, RAC1, SPTAN1, SRSF1, STX12, TNFRSF1A, TXNRD1, U2AF2

Column: 41598_2024_51427_MOESM2_ESM.xlsx-8_ShScr_TMZ_Jensen_Enrichr-Unnamed_291
Caption: DMSO and shMfn1 TMZ cells, respectively, detected in three replicates per condition (Supplementary Dataset **S1**)  Supplementary Dataset S1
Genes (19): ADRM1, AK2, APRT, ATP6AP2, CANX, CD44, CTSB, DNAJC3, EIF3D, MAPK1, NANS, NRP2, PCNA, PHB1, PKM, RBBP7, SPARC, STX12, TYRP1

Column: 41598_2024_51427_MOESM2_ESM.xlsx-8_ShScr_TMZ_Jensen_Enrichr-Unnamed_292
Caption: DMSO and shMfn1 TMZ cells, respectively, detected in three replicates per condition (Supplementary Dataset **S1**)  Supplementary Dataset S1
Genes (18): AEBP1, AHCY, CAP1, CLIC4, CTSB, ECI1, EIF3A, HNRNPA1, IMMT, NAPA, NPEPL1, PCNA, PHB1, RAP2B, RBBP7, SRI, UFC1, VPS37C

Column: 41598_2024_51427_MOESM2_ESM.xlsx-8_ShScr_TMZ_Jensen_Enrichr-Unnamed_293
Caption: DMSO and shMfn1 TMZ cells, respectively, detected in three replicates per condition (Supplementary Dataset **S1**)  Supplementary Dataset S1
Genes (18): AEBP1, AHCY, BUB3, CAB39, CCT3, CTTN, DNAJC7, EIF4E, GDI1, LIN7C, NUDT5, PABPC1, PDHB, PLAUR, PRMT5, PTPN11, STX12, TPT1

Column: 41598_2024_51427_MOESM2_ESM.xlsx-8_ShScr_TMZ_Jensen_Enrichr-Unnamed_294
Caption: DMSO and shMfn1 TMZ cells, respectively, detected in three replicates per condition (Supplementary Dataset **S1**)  Supplementary Dataset S1
Genes (19): ACAT2, AP2A1, CAB39, CANX, CCT2, CDV3, CRIP2, DNAJC9, HNRNPA1, HNRNPAB, LGALS1, LIN7C, MCM3, MFGE8, PCNA, PFKP, PPM1F, SEC23B, VPS37B

Column: 41598_2024_51427_MOESM2_ESM.xlsx-8_ShScr_TMZ_Jensen_Enrichr-Unnamed_295
Caption: DMSO and shMfn1 TMZ cells, respectively, detected in three replicates per condition (Supplementary Dataset **S1**)  Supplementary Dataset S1
Genes (18): ABCF1, ACAT2, AHCY, ATOX1, CORO1B, CRELD2, CRIP2, DBNL, EIF3B, IDE, LCP1, MCM4, NAPG, SPTB, SRM, TRIM28, UFC1, WASF2

Column: 41598_2024_51427_MOESM2_ESM.xlsx-8_ShScr_TMZ_Jensen_Enrichr-Unnamed_296
Caption: DMSO and shMfn1 TMZ cells, respectively, detected in three replicates per condition (Supplementary Dataset **S1**)  Supplementary Dataset S1
Genes (18): AKR1A1, ASS1, CAB39, CORO1B, DNM1, EEF1E1, EIF4A2, EIF4B, GNAI2, HNRNPA3, HSP90B1, MCM5, MCM6, NAPG, PABPC1, PRPF19, RPL18A, SELENBP1

Column: 41598_2024_51427_MOESM2_ESM.xlsx-8_ShScr_TMZ_Jensen_Enrichr-Unnamed_297
Caption: DMSO and shMfn1 TMZ cells, respectively, detected in three replicates per condition (Supplementary Dataset **S1**)  Supplementary Dataset S1
Genes (18): ACAT1, AHCYL2, AP2A2, CACYBP, CCT8, CD44, DNAJA1, DNAJC9, DUT, GANAB, GAPDH, GNAI2, GNAI3, HNRNPA3, HSP90B1, MFGE8, PPP2R1B, TNFRSF1A

Column: 41598_2024_51427_MOESM2_ESM.xlsx-8_ShScr_TMZ_Jensen_Enrichr-Unnamed_298
Caption: DMSO and shMfn1 TMZ cells, respectively, detected in three replicates per condition (Supplementary Dataset **S1**)  Supplementary Dataset S1
Genes (19): ACAT1, APRT, CAPG, CCT7, CCT8, CMAS, DNM2, EEF1E1, LCP1, MAGOH, MET, NAPA, PFKL, PPP3CA, PUF60, RAP1A, RRM2, TXNL1, UCHL3

Column: 41598_2024_51427_MOESM2_ESM.xlsx-8_ShScr_TMZ_Jensen_Enrichr-Unnamed_299
Caption: DMSO and shMfn1 TMZ cells, respectively, detected in three replicates per condition (Supplementary Dataset **S1**)  Supplementary Dataset S1
Genes (18): ADRM1, APRT, CCT7, CD44, DNAJC3, ENAH, LONP1, MARCKS, MCM6, NAPG, PAK2, PREP, PSAP, RAP1A, RBBP4, SMPDL3A, STX12, SYNCRIP

Column: 41598_2024_51427_MOESM2_ESM.xlsx-8_ShScr_TMZ_Jensen_Enrichr-Unnamed_300
Caption: DMSO and shMfn1 TMZ cells, respectively, detected in three replicates per condition (Supplementary Dataset **S1**)  Supplementary Dataset S1
Genes (19): ACTR1A, ARFIP1, CANX, ESD, GAPDH, GNAI2, GPC6, IFI30, IMMT, MAPK14, MCM2, MYO1C, NAPA, NPC1, PAK2, PCNA, PSAP, U2AF2, UGDH

Column: 41598_2024_51427_MOESM2_ESM.xlsx-8_ShScr_TMZ_Jensen_Enrichr-Unnamed_301
Caption: DMSO and shMfn1 TMZ cells, respectively, detected in three replicates per condition (Supplementary Dataset **S1**)  Supplementary Dataset S1
Genes (18): AHCY, ALDH9A1, CCT5, DCT, ESD, GPC6, HINT1, HNRNPAB, PGK1, RBBP7, RPL35A, SH3BGRL, SMPDL3A, STX12, UBAP2L, UBE2L3, UFC1, VAPA

Column: 41598_2024_51427_MOESM2_ESM.xlsx-8_ShScr_TMZ_Jensen_Enrichr-Unnamed_302
Caption: DMSO and shMfn1 TMZ cells, respectively, detected in three replicates per condition (Supplementary Dataset **S1**)  Supplementary Dataset S1
Genes (18): ACTR1B, CAB39, CCT4, CCT5, CREG1, EIF3L, EIF4E, KXD1, LGALS3, MCM2, PCNA, PGK1, PLXNA1, PRPS1, PTPN11, RASA3, SNRPD3, SOD1

Column: 41598_2024_51427_MOESM2_ESM.xlsx-8_ShScr_TMZ_Jensen_Enrichr-Unnamed_303
Caption: DMSO and shMfn1 TMZ cells, respectively, detected in three replicates per condition (Supplementary Dataset **S1**)  Supplementary Dataset S1
Genes (18): AHCY, ATP6V1B2, ATP6V1E1, CCT4, EIF3I, GNAI3, HNRNPAB, IGFBP7, MAPK10, MGAT5, MTPN, NUDCD2, PABPC1, PLXNA1, RPS14, SEC23B, STRAP, TSNAX

Column: 41598_2024_51427_MOESM2_ESM.xlsx-8_ShScr_TMZ_Jensen_Enrichr-Unnamed_304
Caption: DMSO and shMfn1 TMZ cells, respectively, detected in three replicates per condition (Supplementary Dataset **S1**)  Supplementary Dataset S1
Genes (18): ALDOC, CAB39, CAPG, DYNC1H1, EIF3M, GLOD4, GPC1, IGFBP7, LGALS1, MARCKSL1, MFGE8, MYH9, MYO1C, PGK2, RAB1A, RPS11, TSNAX, XPO1

Column: 41598_2024_51427_MOESM2_ESM.xlsx-8_ShScr_TMZ_Jensen_Enrichr-Unnamed_305
Caption: DMSO and shMfn1 TMZ cells, respectively, detected in three replicates per condition (Supplementary Dataset **S1**)  Supplementary Dataset S1
Genes (19): ALDOB, CANT1, CCT8, CD44, CDH13, CLIC1, DNAJA2, DUT, DYNC1H1, EIF3L, GNAI3, NAPG, NECAP2, NPM1, PGK2, SEC23A, SEPHS1, SNRPD2, TXNDC5

Column: 41598_2024_51427_MOESM2_ESM.xlsx-8_ShScr_TMZ_Jensen_Enrichr-Unnamed_306
Caption: DMSO and shMfn1 TMZ cells, respectively, detected in three replicates per condition (Supplementary Dataset **S1**)  Supplementary Dataset S1
Genes (19): AP1M1, B2M, CANT1, CAPG, CCT3, CCT7, DBN1, EIF3E, GNAI2, ITGA6, MAPRE1, NPM1, P4HB, PFKL, ROCK2, RPL18A, SORT1, TXNDC5, TXNRD1

Column: 41598_2024_51427_MOESM2_ESM.xlsx-8_ShScr_TMZ_Jensen_Enrichr-Unnamed_307
Caption: DMSO and shMfn1 TMZ cells, respectively, detected in three replicates per condition (Supplementary Dataset **S1**)  Supplementary Dataset S1
Genes (18): ADRM1, AP1M1, CCT2, DYNC1I2, GOT1, GPC6, LCP1, NAPG, NECAP1, PPP2R1B, RAB1B, RAN, ROCK2, SEC24C, SH3BGRL, SORT1, TMPO, TTC1

Column: 41598_2024_51427_MOESM2_ESM.xlsx-8_ShScr_TMZ_Jensen_Enrichr-Unnamed_308
Caption: DMSO and shMfn1 TMZ cells, respectively, detected in three replicates per condition (Supplementary Dataset **S1**)  Supplementary Dataset S1
Genes (18): CCT5, CREG1, EIF2A, EIF3B, GNAI2, GOT1, GOT2, IMMT, MYO1C, PFKM, PPP1CA, PPP2R1A, PRMT5, RAB1B, SLC25A5, SRI, STX12, TTC1

Column: 41598_2024_51427_MOESM2_ESM.xlsx-8_ShScr_TMZ_Jensen_Enrichr-Unnamed_309
Caption: DMSO and shMfn1 TMZ cells, respectively, detected in three replicates per condition (Supplementary Dataset **S1**)  Supplementary Dataset S1
Genes (18): ARSA, CCT4, CHORDC1, CSTB, EIF3A, EIF3L, GFPT1, GOT2, MET, MGAT5, PCNA, PDCL3, PDHB, PPP1CA, PTPN11, SEC13, SH3BGRL, SRSF1

Column: 41598_2024_51427_MOESM2_ESM.xlsx-8_ShScr_TMZ_Jensen_Enrichr-Unnamed_310
Caption: DMSO and shMfn1 TMZ cells, respectively, detected in three replicates per condition (Supplementary Dataset **S1**)  Supplementary Dataset S1
Genes (18): AHCY, ARPC4, ATP6V1G1, CREG1, DBNL, DYNC1H1, EIF3B, EIF3I, GFPT1, GPC1, HNRNPAB, LONP1, NEDD4, PCNA, PDCL3, SLC25A4, SRM, TYRP1

Column: 41598_2024_51427_MOESM2_ESM.xlsx-8_ShScr_TMZ_Jensen_Enrichr-Unnamed_311
Caption: DMSO and shMfn1 TMZ cells, respectively, detected in three replicates per condition (Supplementary Dataset **S1**)  Supplementary Dataset S1
Genes (17): ACTN1, ARPC4, CAB39, CACYBP, CCT8, EIF3G, EIF4A2, GANAB, HNRNPA2B1, MGAT5, NEB, NEDD4, PPP1CA, RAB1A, SRI, TPD52L2, UBAP2L

Column: 41598_2024_51427_MOESM2_ESM.xlsx-8_ShScr_TMZ_Jensen_Enrichr-Unnamed_312
Caption: DMSO and shMfn1 TMZ cells, respectively, detected in three replicates per condition (Supplementary Dataset **S1**)  Supplementary Dataset S1
Genes (17): APP, ARPC5, ATOX1, CCT7, CRIP2, DENR, DRG1, FBXO2, FKBP1A, GPC1, HDGF, HNRNPA2B1, NEB, PDHB, PUF60, SEC23A, UCHL5

Column: 41598_2024_51427_MOESM2_ESM.xlsx-8_ShScr_TMZ_Jensen_Enrichr-Unnamed_313
Caption: DMSO and shMfn1 TMZ cells, respectively, detected in three replicates per condition (Supplementary Dataset **S1**)  Supplementary Dataset S1
Genes (18): AHCYL2, ARPC5, ASS1, BROX, CAMK2D, CCT8, CTTN, EEF2, EIF3H, GNAI2, GPC6, HDGF, NAPG, NEDD4, PPM1F, RBBP4, SNRPD3, TARDBP

Column: 41598_2024_51427_MOESM2_ESM.xlsx-8_ShScr_TMZ_Jensen_Enrichr-Unnamed_314
Caption: DMSO and shMfn1 TMZ cells, respectively, detected in three replicates per condition (Supplementary Dataset **S1**)  Supplementary Dataset S1
Genes (18): ACAA2, CANT1, CANX, CCT5, CCT7, CMAS, COPS4, EEF2, EIF3E, EIF4E, GNAI2, HNRNPA2B1, PFKL, PURB, RPS11, SRM, TALDO1, TARDBP

Column: 41598_2024_51427_MOESM2_ESM.xlsx-8_ShScr_TMZ_Jensen_Enrichr-Unnamed_315
Caption: DMSO and shMfn1 TMZ cells, respectively, detected in three replicates per condition (Supplementary Dataset **S1**)  Supplementary Dataset S1
Genes (18): ACAA2, B2M, CCT4, CCT5, CD81, CDC42, COPS4, FRRS1, HDGF, KXD1, LMNA, MARCKS, MIF, MOB1A, P4HB, SH3BGRL, SPARC, WASF2

Column: 41598_2024_51427_MOESM2_ESM.xlsx-8_ShScr_TMZ_Jensen_Enrichr-Unnamed_316
Caption: DMSO and shMfn1 TMZ cells, respectively, detected in three replicates per condition (Supplementary Dataset **S1**)  Supplementary Dataset S1
Genes (17): ACAA2, ACTN4, CCT4, CCT8, CD81, COPS6, DYNC1H1, ECI1, EIF3F, EIF4B, MOB1A, MPI, NECAP1, RAB1B, RPS10, SELENBP1, STRAP

Column: 41598_2024_51427_MOESM2_ESM.xlsx-8_ShScr_TMZ_Jensen_Enrichr-Unnamed_317
Caption: DMSO and shMfn1 TMZ cells, respectively, detected in three replicates per condition (Supplementary Dataset **S1**)  Supplementary Dataset S1
Genes (18): ARPC2, CCT7, CD44, CD81, COPS6, DYNC1H1, EIF2A, EIF3C, GANAB, LACTB2, MARCKSL1, MPI, MYO1C, NUDT5, PAK2, PEBP1, PPP1CA, TYRP1

Column: 41598_2024_51427_MOESM2_ESM.xlsx-8_ShScr_TMZ_Jensen_Enrichr-Unnamed_318
Caption: DMSO and shMfn1 TMZ cells, respectively, detected in three replicates per condition (Supplementary Dataset **S1**)  Supplementary Dataset S1
Genes (18): AKR7A2, ARPC2, ARPC3, DCPS, FKBP1A, LGALS1, MPI, NAPA, PAK2, PEBP1, PKD1L1, PUF60, RAB14, SEC24C, SKP1, SORT1, TXNL1, VDAC2

Column: 41598_2024_51427_MOESM2_ESM.xlsx-8_ShScr_TMZ_Jensen_Enrichr-Unnamed_319
Caption: DMSO and shMfn1 TMZ cells, respectively, detected in three replicates per condition (Supplementary Dataset **S1**)  Supplementary Dataset S1
Genes (18): ADRM1, AKR7A2, AP2B1, ARPC3, ARSA, CCT5, DYNC1I2, EIF3D, GPC6, LOXL3, NACA, NEDD4, PLAU, RBBP4, SLC3A2, SUCLG2, TRIM28, VAPA

Column: 41598_2024_51427_MOESM2_ESM.xlsx-8_ShScr_TMZ_Jensen_Enrichr-Unnamed_320
Caption: DMSO and shMfn1 TMZ cells, respectively, detected in three replicates per condition (Supplementary Dataset **S1**)  Supplementary Dataset S1
Genes (18): ALB, ATP1A2, CCT4, CCT5, EIF3L, FBXO2, HNRNPA2B1, IMMT, KHSRP, NACA, PEBP1, PFKM, PLAU, PPP1CA, RPL18A, STX12, SUCLG1, U2AF2

Column: 41598_2024_51427_MOESM2_ESM.xlsx-8_ShScr_TMZ_Jensen_Enrichr-Unnamed_321
Caption: DMSO and shMfn1 TMZ cells, respectively, detected in three replicates per condition (Supplementary Dataset **S1**)  Supplementary Dataset S1
Genes (18): ACTG1, ALB, BROX, CBR3, CCT4, CPE, EIF3A, EIF3I, FKBP1A, HDGF, KHSRP, KIF5B, LAP3, PCNA, PPP2R1B, PTPN11, RBBP7, SRI

Column: 41598_2024_51427_MOESM2_ESM.xlsx-8_ShScr_TMZ_Jensen_Enrichr-Unnamed_322
Caption: DMSO and shMfn1 TMZ cells, respectively, detected in three replicates per condition (Supplementary Dataset **S1**)  Supplementary Dataset S1
Genes (17): ACAA2, ACO1, AKR7A2, ATP1A1, CAB39, CAPN2, CPE, EIF3B, EIF4E, EZR, FTH1, GLOD4, KIF5B, NEDD4, TALDO1, TPD52L2, TSNAX

Column: 41598_2024_51427_MOESM2_ESM.xlsx-8_ShScr_TMZ_Jensen_Enrichr-Unnamed_323
Caption: DMSO and shMfn1 TMZ cells, respectively, detected in three replicates per condition (Supplementary Dataset **S1**)  Supplementary Dataset S1
Genes (18): ACO1, ALDH7A1, ASS1, CAPN2, CD81, DNAJA2, DYNC1H1, EIF4A2, GNAI3, HNRNPA2B1, MAGOH, MIF, NPM1, OSTF1, PLAU, SEC23B, TFPI, TPP1

Column: 41598_2024_51427_MOESM2_ESM.xlsx-8_ShScr_TMZ_Jensen_Enrichr-Unnamed_324
Caption: DMSO and shMfn1 TMZ cells, respectively, detected in three replicates per condition (Supplementary Dataset **S1**)  Supplementary Dataset S1
Genes (18): ACAA2, ACTN4, CAPG, CAPN2, COPS8, DNAJA1, EIF4A1, LONP1, MARCKSL1, MPI, NPM1, NQO2, OSTF1, P4HB, SH3GL1, TBC1D9B, THBS1, TPP1

Column: 41598_2024_51427_MOESM2_ESM.xlsx-8_ShScr_TMZ_Jensen_Enrichr-Unnamed_325
Caption: DMSO and shMfn1 TMZ cells, respectively, detected in three replicates per condition (Supplementary Dataset **S1**)  Supplementary Dataset S1
Genes (18): APP, ARFIP1, CD81, CLN5, COPS8, DUT, EIF3M, ENPP2, LACTB2, LOXL3, NAPG, NIT2, PTGES3, SDC4, SEC24C, SH3GL1, SORT1, TMOD1

Column: 41598_2024_51427_MOESM2_ESM.xlsx-8_ShScr_TMZ_Jensen_Enrichr-Unnamed_326
Caption: DMSO and shMfn1 TMZ cells, respectively, detected in three replicates per condition (Supplementary Dataset **S1**)  Supplementary Dataset S1
Genes (18): CDC37, DHX9, GNAI2, HSPD1, ITGB1, MPI, NIT2, OSTF1, PEBP1, PFKL, PFKM, PPP2R2A, SORBS1, TMOD1, TMOD3, TTC1, TXNRD1, UBAP2L

Column: 41598_2024_51427_MOESM2_ESM.xlsx-8_ShScr_TMZ_Jensen_Enrichr-Unnamed_327
Caption: DMSO and shMfn1 TMZ cells, respectively, detected in three replicates per condition (Supplementary Dataset **S1**)  Supplementary Dataset S1
Genes (18): ACTG1, ADRM1, AP2B1, CDC42, EIF3A, HSP90AB1, ITGB1, MARCKS, PCOLCE, PEBP1, PPP1CA, PURB, SNRPD3, TAGLN2, TMOD2, TMOD3, TXN, UBE2L3

Column: 41598_2024_51427_MOESM2_ESM.xlsx-8_ShScr_TMZ_Jensen_Enrichr-Unnamed_328
Caption: DMSO and shMfn1 TMZ cells, respectively, detected in three replicates per condition (Supplementary Dataset **S1**)  Supplementary Dataset S1
Genes (18): ACTG1, AKR7A2, ATP6V1E1, CCT6B, EIF3B, HNRNPA2B1, HSP90AB1, IMMT, MAPK1, NECAP1, NLN, PCOLCE, PPP1CA, PPP2CA, SDHB, TMOD2, VDAC1, WDR1
